Paper: PMC2001184 (part 2 of 2)
Gene lists read by software from the paper's tables and supplementary files (Rummagene). Names were converted to human gene symbols, whatever the organism studied; row order is not kept.

Column: pone.0001035.s005.xls-WFinflam_YRI_annotation_subpath-Unnamed_6
Caption: Supplementary Tables S4 and **S5**  Annotation for tSNPs in WFINFLAM_YRI panel(3.39 MB XLS)  Click here for additional data file
Genes (487): ABL1, AKAP5, AKR1C3, AKT1, ALDH7A1, ALOX12, ALOX15, ALOX5, ALOX5AP, ALS2, ANPEP, ATF3, ATF4, B3GAT1, BAD, BAK1, BAX, BBC3, BCL10, BCL2, BCL2L10, BCL2L11, BCL2L12, BCL2L13, BLNK, BMP4, BPI, C2, C3, C3AR1, C5, C5AR1, C6, C7, C8A, C8B, C8G, C9, CABIN1, CAD, CARD10, CAT, CBL, CCL1, CCL11, CCL13, CCL15, CCL16, CCL17, CCL18, CCL19, CCL2, CCL20, CCL21, CCL22, CCL23, CCL24, CCL26, CCL27, CCL28, CCL4, CCL5, CCL7, CCL8, CCR1, CCR2, CCR3, CCR4, CCR5, CCR6, CCR7, CCR8, CCRL2, CD101, CD14, CD160, CD1A, CD1B, CD1C, CD1D, CD1E, CD2, CD207, CD22, CD226, CD247, CD28, CD300A, CD34, CD37, CD38, CD3E, CD4, CD40, CD40LG, CD44, CD47, CD48, CD5, CD53, CD55, CD58, CD59, CD68, CD7, CD70, CD74, CD79A, CD79B, CD8A, CD8B, CD9, CD96, CD99, CEACAM5, CEACAM6, CEACAM8, CEBPB, CFB, CFD, CFH, CIITA, CISH, CKLF, CMA1, CPAMD8, CR1, CR2, CRADD, CREB1, CREM, CRK, CRP, CX3CL1, CX3CR1, CXCL1, CXCL10, CXCL11, CXCL12, CXCL13, CXCL14, CXCL16, CXCL2, CXCL3, CXCL5, CXCL9, CXCR6, CYSLTR1, DAP, DAP3, DAPK1, DAPP1, DDIT3, DFFA, DPP4, DUSP1, DUSP10, DUSP4, ECSIT, EGF, EIF2AK2, ELANE, ENAH, F11R, FADD, FAIM, FOSL1, FOXO1, FOXP3, FPR2, FUT4, FYB1, GAB1, GGT1, GRB2, GRK2, GRK4, HINT1, HLA-A, HLA-B, HLA-C, HLA-DMA, HLA-DMB, HLA-DOA, HLA-DPA1, HLA-DPB1, HLA-DQA1, HLA-DQA2, HLA-DQB2, HLA-DRA, HLA-E, HLA-G, HRH1, HRH2, ICAM1, ICAM2, ICAM3, ICAM5, ICOS, ICOSLG, IFIH1, IFNA10, IFNA2, IFNA21, IFNA4, IFNA6, IFNA8, IFNAR1, IFNAR2, IFNB1, IFNG, IFNK, IGLL1, IL18RAP, IL33R, IL36B, IL36R, IL37, IL38, ILK, INPP5D, IRAK1, IRAK2, IRAK4, IRF1, IRF2, IRF3, IRF4, IRF5, IRF6, IRF7, IRF8, IRF9, ITGAL, ITGAM, ITGB2, JAK1, JAK2, JAK3, JUN, KIR2DS4, KIR3DL2, KIR3DL3, KLRB1, KLRC1, KLRC4, KLRD1, KLRK1, KSR1, LAIR1, LAT, LBP, LCK, LCP2, LILRB1, LIMS1, LRRC23, LTA, LTA4H, LTBR, LTC4S, LY96, MADD, MAL, MALT1, MAP2K3, MAP2K4, MAP2K6, MAP2K7, MAP3K1, MAP3K3, MAP3K5, MAP4K1, MAPK1, MAPK3, MAPK8, MAPK9, MAPKAPK2, MAPKAPK3, MAPKAPK5, MARCO, MASP1, MASP2, MAVS, MBL2, MDM2, MED14, MEFV, MICA, MIF, MKNK1, MMP1, MMP10, MMP12, MMP14, MMP19, MMP2, MMP7, MMP9, MYC, MYD88, NCAM1, NCOA1, NCR1, NCR2, NFAT5, NFATC1, NFATC2, NFATC3, NFATC4, NFRKB, NFX1, NLRC4, NLRP1, NLRP12, NLRP2, NLRP3, NLRP6, NMI, NOD1, NOD2, NOS3, NR2F1, NRIP1, NT5E, OAS1, OAS2, PAX5, PDCD1LG2, PDK1, PECAM1, PGLYRP1, PIAS1, PIAS2, PIAS3, PIAS4, PLAUR, PRKCA, PRKCB, PRKRA, PSMA1, PSMB5, PSMB9, PSME1, PSME2, PTEN, PTGDR, PTGDR2, PTGER1, PTGER2, PTGER3, PTGER4, PTGES, PTGFR, PTGIR, PTGIS, PTK2, PTK2B, PTPN1, PTPN11, PTPN12, PTPN2, PTPN22, PTPN7, PTPRC, PTPRJ, RAET1E, RAF1, RAPGEF1, RASSF5, RGS1, RIGI, RIPK3, ROCK1, ROCK2, RPS6KA4, RPS6KA5, SARM1, SELE, SELP, SEMA4D, SERPINA1, SERPINA5, SERPINC1, SERPIND1, SERPINE1, SERPINF2, SERPING1, SH2D1B, SHB, SHC1, SIGLEC10, SIGLEC7, SIPA1, SIRPA, SIRPB1, SIRPG, SLAMF1, SLAMF6, SLAMF7, SLAMF9, SOCS1, SOCS2, SOCS3, SOCS4, SOCS5, SOCS6, SOD1, SOD2, STAT1, STAT2, STAT3, STAT4, STAT5A, STAT5B, STAT6, TAB1, TAB2, TANK, TAP1, TAP2, TBK1, TBX21, TBXA2R, TBXAS1, TDP2, TFEB, THEM4, TICAM2, TIRAP, TLR1, TLR10, TLR2, TLR3, TLR4, TLR5, TLR6, TLR7, TLR8, TLR9, TNFAIP3, TNFAIP6, TNFRSF10B, TNFRSF10C, TNFRSF10D, TNFRSF11B, TNFRSF12A, TNFRSF13B, TNFRSF13C, TNFRSF14, TNFRSF19, TNFRSF1B, TNFRSF21, TNFRSF25, TNFRSF4, TNFRSF9, TNFSF11, TNFSF13B, TNFSF14, TNFSF15, TNFSF18, TNFSF4, TNFSF8, TNFSF9, TOLLIP, TRADD, TRAF1, TRAF2, TRAF3, TRAF5, TRAF6, TREM1, TREM2, TSC1, TSC2, TYK2, TYROBP, UBE2N, UBE2V1, ULBP3, VASP, VCAM1, VCL, VEGFA, VTCN1, XCR1, XYLT2

Column: pone.0001035.s001.xls-GeneList_Pathway__tSNPs_CEU_YRI-Table_S1_List_of_genes_included_in_WFINFLAM_and_their_associated_sub-pathways
Caption: Supplementary **Table S1**  List of genes included in WFINFLAM and their associated sub-pathways(0.19 MB XLS)  Click here for additional data file
Genes (1011): A4GALT, ABL1, ACE, ACIN1, ACKR1, ADAM17, ADAM8, ADCY1, ADCY2, ADCY4, ADCY5, ADCY6, ADORA1, ADORA2A, ADORA2B, ADORA3, ADRA2A, ADRA2C, ADRB2, AGER, AKAP5, AKR1C3, AKT1, AKT2, AKT3, ALCAM, ALOX12, ALOX12B, ALOX15, ALOX15B, ALOX5, ALOX5AP, ALS2, ANPEP, APAF1, ARAF, ARHGAP1, ATF1, ATF2, ATF3, ATF4, B3GAT1, BAD, BAK1, BAX, BBC3, BCAR1, BCL10, BCL2, BCL2A1, BCL2L1, BCL2L10, BCL2L11, BCL2L12, BCL2L13, BCL2L14, BCL2L2, BCL3, BCL6, BID, BIK, BIRC2, BIRC3, BLNK, BMP2, BMP4, BMPR1A, BMPR1B, BMPR2, BPI, BRAF, BTK, BTRC, C1QA, C1QB, C1QC, C1R, C1S, C2, C3, C3AR1, C4B, C4BPA, C4BPB, C5, C5AR1, C6, C7, C8A, C8B, C8G, C9, CABIN1, CAMK1D, CAMK4, CAPN1, CAPN10, CAPN2, CAPNS1, CARD10, CARD11, CARD14, CARD18, CARD6, CARD8, CARD9, CASP1, CASP10, CASP12, CASP14, CASP2, CASP3, CASP5, CASP6, CASP7, CASP8, CASP8AP2, CASP9, CAT, CAVIN2, CBL, CCL1, CCL11, CCL13, CCL15, CCL16, CCL17, CCL18, CCL19, CCL2, CCL20, CCL21, CCL22, CCL23, CCL24, CCL26, CCL27, CCL28, CCL4, CCL5, CCL7, CCL8, CCND1, CCR1, CCR2, CCR3, CCR4, CCR5, CCR6, CCR7, CCR8, CCRL2, CD101, CD14, CD160, CD180, CD1A, CD1B, CD1C, CD1D, CD1E, CD2, CD207, CD209, CD22, CD226, CD244, CD247, CD27, CD28, CD300A, CD33, CD34, CD36, CD37, CD38, CD3E, CD4, CD40, CD40LG, CD44, CD46, CD47, CD48, CD5, CD52, CD53, CD55, CD58, CD59, CD68, CD70, CD74, CD79A, CD79B, CD80, CD86, CD8A, CD8B, CD9, CD96, CD99, CDC37, CDH5, CDKN1A, CDKN1B, CEACAM1, CEACAM3, CEACAM5, CEACAM6, CEACAM8, CEBPB, CFB, CFD, CFH, CFI, CFLAR, CFP, CHUK, CIITA, CISH, CITED2, CKLF, CMA1, COP1, CPAMD8, CR1, CR2, CRADD, CREB1, CREBBP, CREM, CRK, CRP, CSF1, CSF1R, CSF2, CSF2RB, CSF3, CSF3R, CSK, CSNK2A1, CSNK2A2, CSNK2B, CST7, CTLA4, CTNNB1, CTNND1, CTSS, CTTN, CX3CL1, CX3CR1, CXCL1, CXCL10, CXCL11, CXCL12, CXCL13, CXCL14, CXCL16, CXCL2, CXCL3, CXCL5, CXCL8, CXCL9, CXCR2, CXCR5, CXCR6, CYBB, CYCS, CYSLTR1, CYSLTR2, DAP, DAP3, DAPK1, DAPP1, DAXX, DDIT3, DFFA, DFFB, DIABLO, DPEP1, DPEP2, DPEP3, DPP4, DUSP1, DUSP10, DUSP2, DUSP4, DUSP6, DUSP9, EBI3, ECSIT, EDNRA, EDNRB, EEF2K, EGF, EGFR, EIF2AK2, EIF4E, ELANE, ELK1, ENAH, ENDOG, ENG, EP300, ESR1, ETS1, ETS2, EZR, F11R, FADD, FAF1, FAIM, FAS, FASLG, FCAR, FCER1A, FCER1G, FCER2, FCGR2A, FCGR2B, FCGR3A, FKBP4, FLT3, FLT3LG, FOS, FOSL1, FOXO1, FOXO3, FOXP3, FPR2, FPR3, FUT4, FYB1, FYN, GAB1, GAS2, GATA3, GGT1, GLCCI1, GMEB1, GMEB2, GPX2, GPX3, GRAP2, GRB2, GRK2, GRK4, GZMA, GZMB, GZMH, GZMM, HDAC1, HDAC2, HINT1, HLA-A, HLA-B, HLA-C, HLA-DMA, HLA-DMB, HLA-DOA, HLA-DPA1, HLA-DPB1, HLA-DQA1, HLA-DQA2, HLA-DQB2, HLA-DRA, HLA-E, HLA-G, HMGB1, HMGN1, HMMR, HRAS, HRH1, HRH2, HSP90AA1, HSP90AB1, HSP90B1, HSPB1, HSPB2, HSPD1, HTRA2, ICAM1, ICAM2, ICAM3, ICAM5, ICOS, ICOSLG, IFI16, IFI30, IFIH1, IFNA1, IFNA10, IFNA2, IFNA21, IFNA4, IFNA5, IFNA6, IFNA8, IFNAR1, IFNAR2, IFNB1, IFNG, IFNGR1, IFNGR2, IFNK, IFNL1, IFNL2, IFNL3, IFNW1, IGLL1, IGSF3, IKBKB, IKBKG, IL10, IL10RA, IL10RB, IL11, IL12A, IL12B, IL12RB1, IL12RB2, IL13, IL13RA1, IL13RA2, IL15, IL15RA, IL16, IL17A, IL17B, IL17C, IL17D, IL17F, IL17RA, IL17RB, IL18, IL18R1, IL18RAP, IL19, IL1A, IL1B, IL1R1, IL1R2, IL1RAP, IL1RN, IL2, IL20, IL21, IL21R, IL22, IL22RA1, IL23R, IL24, IL25, IL26, IL27RA, IL2RA, IL2RB, IL2RG, IL3, IL31, IL31RA, IL32, IL33R, IL36A, IL36B, IL36G, IL36R, IL36RN, IL37, IL38, IL3RA, IL4, IL4R, IL5, IL5RA, IL6, IL6R, IL6ST, IL7, IL7R, IL9, ILF2, ILK, INPP5D, INPPL1, INS, IRAK1, IRAK2, IRAK3, IRAK4, IRF1, IRF2, IRF3, IRF4, IRF5, IRF6, IRF7, IRF8, IRF9, ITGA1, ITGA2, ITGA2B, ITGA3, ITGA4, ITGA5, ITGA6, ITGAD, ITGAE, ITGAL, ITGAM, ITGAV, ITGAX, ITGB1, ITGB2, ITGB3, ITGB4, ITGB7, ITK, JAK1, JAK2, JAK3, JAM2, JAM3, JUN, JUND, KCNH8, KIR2DS4, KIR3DL2, KIR3DL3, KITLG, KLRB1, KLRC1, KLRC2, KLRC4, KLRD1, KLRK1, KPNA1, KRAS, KSR1, LAG3, LAIR1, LAT, LBP, LCK, LCP2, LECT2, LIF, LIFR, LILRA1, LILRA2, LILRA3, LILRA4, LILRA5, LILRA6, LILRB1, LILRB2, LILRB3, LILRB4, LILRB5, LIMS1, LMNA, LRRC23, LTA, LTA4H, LTBR, LTC4S, LY96, LYN, MADD, MAL, MALT1, MAP2K1, MAP2K2, MAP2K3, MAP2K4, MAP2K6, MAP2K7, MAP3K1, MAP3K14, MAP3K3, MAP3K5, MAP3K6, MAP3K7, MAP3K8, MAP4K1, MAPK1, MAPK11, MAPK12, MAPK13, MAPK14, MAPK3, MAPK8, MAPK9, MAPKAPK2, MAPKAPK3, MAPKAPK5, MARCO, MASP1, MASP2, MAX, MBL2, MCL1, MDM2, MED1, MED14, MEF2A, MEF2B, MEF2C, MEF2D, MEFV, MGST2, MGST3, MICA, MICB, MIF, MKNK1, MMP1, MMP10, MMP12, MMP14, MMP19, MMP2, MMP7, MMP9, MS4A1, MS4A2, MSR1, MST1R, MTOR, MUC1, MYC, MYCN, MYD88, MYH10, MYH4, MYH9, MYL6, NAMPT, NCAM1, NCF2, NCOA1, NCOA2, NCR1, NCR2, NCR3, NFAT5, NFATC1, NFATC2, NFATC3, NFATC4, NFIL3, NFKB1, NFKB2, NFKBIA, NFKBIB, NFKBIE, NFRKB, NFX1, NLRC4, NLRP1, NLRP12, NLRP2, NLRP3, NLRP6, NMI, NOD1, NOD2, NOS2, NOS3, NR2F1, NR3C1, NR4A1, NR4A2, NRAS, NRIP1, NT5E, OAS1, OAS2, OSM, OSMR, PAG1, PAK1, PARP1, PAX5, PDCD1LG2, PDE1A, PDE1B, PDE1C, PDE2A, PDE3A, PDE3B, PDE4A, PDE4B, PDE4C, PDE4D, PDGFB, PDGFRA, PDGFRB, PDPK1, PECAM1, PGLYRP1, PGLYRP2, PGLYRP3, PGLYRP4, PIAS1, PIAS2, PIAS3, PIAS4, PIGR, PIK3AP1, PIK3CA, PIK3CB, PIK3CD, PIK3R1, PIK3R2, PIK3R3, PIK3R5, PILRB, PLA2G2A, PLA2G2D, PLA2G4A, PLAUR, PLCB1, PLCB2, PLCB3, PLCB4, PLCG1, PPARA, PPARG, PPBP, PPM1A, PPP1CA, PPP1CB, PPP1CC, PPP1R7, PPP2CA, PPP2CB, PPP2R1A, PPP2R1B, PPP2R2B, PPP2R3A, PPP3CA, PPP3CB, PPP3CC, PPP3R1, PPP3R2, PRDX1, PRDX2, PRDX4, PRF1, PRG2, PRKACA, PRKACB, PRKACG, PRKAR1A, PRKAR2A, PRKAR2B, PRKCA, PRKCB, PRKCD, PRKCE, PRKCQ, PRKCZ, PRKRA, PRSS16, PRTN3, PSMA1, PSMB5, PSMB9, PSME1, PSME2, PTAFR, PTEN, PTGDR, PTGDR2, PTGDS, PTGER1, PTGER2, PTGER3, PTGER4, PTGES, PTGES2, PTGES3, PTGFR, PTGIR, PTGIS, PTGS1, PTGS2, PTK2, PTK2B, PTPN1, PTPN11, PTPN12, PTPN13, PTPN2, PTPN22, PTPN6, PTPN7, PTPRC, PTPRJ, PTPRK, PTPRU, PTX3, PXN, PYCARD, RAC1, RAC2, RAF1, RAG1, RAP1A, RAP1GAP, RAPGEF1, RAPGEF3, RASA1, RASGRP1, RASSF5, REL, RELA, RELB, RFX1, RFX4, RFXANK, RGS1, RHEB, RHOA, RHOH, RIGI, RIPK1, RIPK2, RIPK3, ROCK1, ROCK2, RPS6KA1, RPS6KA4, RPS6KA5, RPS6KB1, RPS6KB2, S100A12, S100A8, S100A9, SARM1, SCARF1, SCARF2, SCGB1A1, SCGB3A1, SECTM1, SELE, SELL, SELP, SELPLG, SEMA4D, SERPINA1, SERPINA5, SERPINC1, SERPIND1, SERPINE1, SERPINF2, SERPING1, SGK1, SH2D1A, SH2D1B, SH3BP2, SHB, SHC1, SIGLEC1, SIGLEC10, SIGLEC5, SIGLEC7, SIPA1, SIRPA, SIRPB1, SIRPG, SLA2, SLAMF1, SLAMF6, SLAMF7, SLAMF9, SLC3A2, SLC7A5, SOCS1, SOCS2, SOCS3, SOCS4, SOCS5, SOCS6, SOD1, SOD2, SOS1, SOS2, SPN, SPTAN1, SRC, STAT1, STAT2, STAT3, STAT4, STAT5A, STAT5B, STAT6, SYK, SYNGAP1, TAB1, TAB2, TACR1, TANK, TAP1, TAP2, TAPBP, TBK1, TBX21, TBXA2R, TBXAS1, TCF7, TCIRG1, TDP2, TEC, TFEB, TGFA, TGFB1, TGFB2, TGFB3, TGFBR1, TGFBR2, TGIF2, THEM4, THPO, THY1, TICAM1, TICAM2, TIRAP, TLN1, TLN2, TLR1, TLR10, TLR2, TLR3, TLR4, TLR5, TLR6, TLR7, TLR8, TLR9, TNF, TNFAIP3, TNFAIP6, TNFRSF10A, TNFRSF10B, TNFRSF10C, TNFRSF10D, TNFRSF11A, TNFRSF11B, TNFRSF12A, TNFRSF13B, TNFRSF13C, TNFRSF14, TNFRSF17, TNFRSF19, TNFRSF1A, TNFRSF1B, TNFRSF21, TNFRSF25, TNFRSF4, TNFRSF9, TNFSF10, TNFSF11, TNFSF12, TNFSF13B, TNFSF14, TNFSF15, TNFSF18, TNFSF4, TNFSF8, TNFSF9, TNIP1, TOLLIP, TP53, TRADD, TRAF1, TRAF2, TRAF3, TRAF5, TRAF6, TREM1, TREM2, TSC1, TSC2, TXK, TXLNA, TYK2, TYROBP, UBE2N, UBE2V1, ULBP3, VASP, VAV1, VCAM1, VCL, VEGFA, VPREB1, VTCN1, XBP1, XCL1, XCR1, YWHAB, YWHAG, YWHAH, YWHAQ, YWHAZ, ZAP70, ZEB1
